Gene lists read by software from the paper's tables and supplementary files (Rummagene). Names were converted to human gene symbols, whatever the organism studied; row order is not kept.

Genes (40): ADAR AIF1L BAK1 BCL6 BMF CASP7 COQ8B DDX23 DTX3L HLA-E ICAM1 IFI16 IFIT1 IFIT3 IFITM1 IFITM2 IRF1 IRF9 ISG15 ITPKC KIF2A MED16 MX1 NNMT PARP9 PLSCR1 PML PSMB8 RTL10 SOCS3 STAT1 STAT2 STAT3 TAP1 TNFRSF1A TRIM21 UBE2L6 WARS1 WDR25 ZC3HAV1
Column: pgen.1005734.s014.xls-STAT1_targets-Unnamed_0
Caption: direct target genes, 43 STAT3 direct targets, and 43 NFκB direct targets (Fig 3; **S5 Table**)  Cytokine-responsive genes and direct targets of STAT1, STAT3 and NFκB from ChIP-seq datasets and microarray expression profiling.(XLS)  Click here for additional data file

Genes (42): ANKRD46 BCL3 BCL6 BIRC3 CD59 CTSB CXCL2 CYBC1 DTL DUSP23 EFNA1 EIF1 EPAS1 FLOT1 G0S2 GBP2 IFI16 IRF2BP2 IRF9 KCNJ15 KLF9 LEPROT LRG1 MVP MYC NAMPT NDRG1 NFIL3 NFKBIZ NNMT PDZK1IP1 PGS1 RUNX1 SHC1 SOCS3 SOD2 STAT3 TM4SF1 TNFRSF1A UBE2D3 VRK3 ZNF473
Column: pgen.1005734.s014.xls-STAT3_targets-Unnamed_0

Genes (43): ARL6IP5 BACC1 BIRC3 BMF CD40 CD70 CD83 CFLAR EBI3 EFNA1 HIVEP1 HNF1B ICAM1 IFIH1 IFIT3 IL4I1 IRF1 JUNB LTB MSC NFKB1 NFKB2 NFKBIA NFKBIB NFKBID NFKBIE PIK3CD RARA RFX5 SGPP2 SH2B3 SLC9A8 TANK TAP1 TAPBP TIFA TNFAIP3 TNIP1 TRAF1 TRAF3 TRAF4 TYK2 WDR74
Column: pgen.1005734.s014.xls-NFkB_targets-Unnamed_0

Genes (47): ADRB2 APOL2 ATG2A ATP6V1B2 BMF CCDC198 DHTKD1 EIF2AK4 ENTR1 GBP1 GBP2 GDF15 ICAM1 IGFLR1 IL18BP IRF1 KCNK3 KLLN LAMB1 LTBR LYPLA1 LYSET MST1 PARP14 PARP9 PDZK1 PRAG1 PTGER2 RAB11FIP1 RALGDS SCO2 SERTAD2 SLC25A28 SLC26A11 SLC2A3 SPAG1 STAMBPL1 STAT3 TAP1 TENT5A TNFRSF1A TRIM21 VDAC3 WAC WDR25 WWTR1 ZNF248
Column: pgen.1005734.s014.xls-IFNg_targets-Unnamed_0

Genes (30): ABCB7 AKAP11 BCL3 BCL6 CEBPD EFNA1 EPAS1 ERGIC2 FAM117B GAS2L3 MAP3K1 NCBP2 NIPA2 NNMT PFKFB3 PICALM PLK4 PLLP REC8 SIX4 SLC10A3 SLC2A3 SOCS3 STAT3 TADA2B THOC2 TM4SF1 TSC22D1 WDR86 ZRANB1
Column: pgen.1005734.s014.xls-IL6_targets-Unnamed_0

Genes (225): ABCB1 ABHD17C ABHD6 ABR AFG2B ALDH5A1 ANKZF1 ANXA5 ARHGAP24 ARHGEF16 ARRDC2 ATOSB ATP2A2 ATP2B1 B4GALT5 BCDIN3D BCL3 BEND7 BIRC2 BIRC3 BMP2 BTG1 BTG3 CAV1 CCDC127 CCL2 CCL20 CD40 CD83 CDC42EP2 CDKL2 CEBPB CEBPD CH25H CHMP4B CITED2 CITED4 CLDN1 COL16A1 COL4A1 CSF2 CSNK1E CXCL2 CXCL8 CYP2S1 DBP DDIT3 DDX27 DENND5A DNAJA1 DNAJB6 DOLPP1 DRC4 DRD4 EFNA1 EGLN2 EGR2 EIF4ENIF1 ELF3 ELF4 ELOA EMP1 EPHA2 ERN1 ERRFI1 ETS2 EVA1A FAM110B FUT4 FZD5 G0S2 GCH1 GHITM GOLGA7B GPR68 HLF HNF1B HOXA5 HOXB5 HOXD1 ICAM1 ID1 ID2 IER3 IER5 IER5L IFNAR1 IFNAR2 IFNGR2 IGFBP3 IL10RB IL23A IL32 IL6 INAVA IRAK2 IRF1 IRX3 IRX5 ISL1 ISM1 JAG1 JUNB KCTD14 KIAA0513 KLF6 LAMB3 LAMC2 LIN28A LTB LUZP1 MAFF MAMLD1 MAP3K8 MC1R MEGF6 MICB MMP1 MRPL23 MSRB1 NAB1 NFKB1 NFKB2 NFKBIA NFKBIB NGF NINJ1 NIPAL4 NOCT NR2F2 NUDT18 NXF1 OTUD1 PANK1 PAX6 PAX8 PDGFB PFKFB3 PIK3CD PIK3IP1 PIM1 PLAUR PLEKHA2 PPIF PPM1B PPP1R3D PPP3CC PPP4R4 PRKCE PTGER4 RAB5IF RASAL1 RASSF7 RELB RERE RHOB RND3 RNF144B RSBN1L RUNX2 S100A3 SBNO2 SDC4 SEC14L2 SEC63 SERPINA1 SERPINB8 SGPP2 SH3KBP1 SH3PXD2A SHB SLC22A4 SLC25A24 SLC27A3 SLC2A6 SLC30A1 SLC31A2 SLC43A2 SLC9A8 SOCS3 SOD2 SPSB2 STAMBPL1 STAT5A STK10 STK40 STOML1 SYNM TBX18 TFAP2A TGFBR2 THAP10 THAP7 THOC5 TICAM1 TIFA TMEM139 TMEM203 TNFAIP2 TNFAIP3 TNFRSF10B TNFRSF9 TNIP1 TP53BP2 TRAF1 TRAP1 TRIB1 TSC22D1 TUBB2A TUBB2B UBC URGCP VAV3 VCAM1 VEGFA WTAP ZC3H12A ZDHHC7 ZFP36L2 ZFYVE27 ZGPAT ZMIZ2 ZNF436 ZNF697 ZSWIM4
Column: pgen.1005734.s014.xls-TNF_targets-Unnamed_0

Genes (14): DTX3L HLA-E IFITM1 LY6E NUB1 PARP14 RBCK1 RIGI SAMD9 SAMD9L SAMHD1 STOML1 TAP1 TRIM22
Column: pgen.1005734.s010.xls-Age-regulated_STAT1_targets-List_of_age-regulated_STAT1_ChIP-seq_targets
Caption: enriched for binding kidney age-related genes in ChIP-seq experiments from different human cell lines (**S1 Table**)  Summary data for STAT1, STAT3 and NFκB ChIP-seq enrichments for kidney age-related genes in different cell lines.(XLS)  Click here for additional data file

Genes (54): AATF AKNA ARHGAP25 CD69 CHI3L2 CHST15 CLEC7A CLIC1 CMTM3 CXCR4 DOCK2 DOK1 DPP3 FAS GNG2 GPNMB HLA-B HLA-DPA1 HLA-DQB1 HLA-DRA HLA-E IL4I1 ITGB2 JAML LAPTM5 LDLRAD4 LPCAT1 LYN MPEG1 MS4A7 NFKBIZ NKG7 NUB1 PARP12 PIGR PSMB8 PSMB9 PTPN6 RAB3GAP1 RASSF5 RFTN1 RGS1 RGS10 RIN3 SELPLG SLC46A3 SPTLC3 TAGLN2 THEMIS2 TMEM243 TRIM22 VIM VOPP1 ZCCHC7
Column: pgen.1005734.s010.xls-Age-regulated_STAT3_targets-List_of_age-regulated_STAT3_ChIP-seq_targets

Genes (44): AKNA ALPK2 AMPD3 ARPC1B ASAP1 AUTS2 CCND2 CD69 CHI3L2 COL1A1 CORO1A CXCR4 FAS FLT3LG FNBP1 GNAS HLA-A HLA-B HLA-DPA1 HLA-DQA1 HLA-DQB1 HLA-DRA HLA-F IL32 IL4I1 ITGB2 ITM2C LST1 LTB LY6E PARP14 PFN1 PRAG1 PTPN6 RBMS3 RFTN1 RHEX RUNX3 SPTLC3 SRGN SYNGR2 TBC1D2B THEMIS2 TMEM243
Column: pgen.1005734.s010.xls-Age-regulated_NFkB_targets-List_of_age-regulated_NFkB_ChIP-seq_targets

Genes (20): COL12A1 COL14A1 COL16A1 COL18A1 COL22A1 COL27A1 COL4A1 COL4A2 COL4A5 COL6A1 COL6A2 COL7A1 COL8A1 COL8A2 HMGA2 SMAD3 SNAI2 TWIST1 VIM ZEB2
Column: pgen.1005734.s015.xls-EMT_Collagen_genes-Unnamed_0
Caption: fibroblasts and myofibroblasts, including the EMT transcription factor TWIST1 and the mesenchymal marker vimentin (**S6 Table**)  Microarray summary data for selected genes related to epithelial-mesenchymal transition and collagen genes following TNFα stimulation of HK-2 cells.(XLS)  Click here for additional data file

Genes (76): ABRAXAS1 ADGRG1 AHNAK APOC1 BCL3 BIRC3 C3orf52 CA12 CCL2 CD82 CDCP1 CEMIP2 CNKSR3 CRABP2 CSRP2 CXCL2 CXXC5 DAB2 DUSP5 EHBP1 ERN1 F2RL1 FGF2 GBP1 GLIS3 HIBCH IER3 IFI30 IFNAR2 IL6 ITGA5 ITGB3 JAGN1 JUNB LAMC2 LMCD1 MAFF MAPK13 MITF MT1G MT1X MYLIP NAMPT NFKB2 NRG1 OAS3 P3H2 PIK3CD PIR PLAU PLEK2 PLEKHG3 PPP1R3C PRKCH PTPRE RUNX1 SDC2 SERPINE1 SGK1 SLC22A4 SLC2A4RG SLC39A14 SLITRK4 SOCS3 SOD2 SPP1 SQOR STEAP1 SUSD6 TGM2 TM4SF1 TMEM132A TMEM158 TNIP1 UGCG ZFAND5
Column: pgen.1005734.s016.xls-Macrophage_response_signature-Unnamed_0
Caption: of the heat map shows 77 differentially regulated genes in response to macrophage-conditioned medium (**S7 Table**)  List of macrophage conditioned media responsive-genes.(XLS)  Click here for additional data file

Paper: PMC4682820
